Source: Rummagene, which extracts columns of genes from supplementary tables. Genes are given as human symbols even where the study used another organism, and not in the table's order.

Genes (20): ALB, CDH5, GAPDH, HLA-A, HLA-B, HLA-C, HLA-DRA, KDR, KLF4, LIN28A, NANOG, PAX6, PECAM1, POU5F1, PRPH, SERPINA1, SOX10, SOX17, SOX2, TEK
Column: 12276_2025_1422_MOESM1_ESM.docx-0-Genes

Paper: PMC11958689
